Source: Rummagene, which extracts columns of genes from supplementary tables. Genes are given as human symbols even where the study used another organism, and not in the table's order.

Genes (722): ABLIM1, ACADVL, ACP5, ACSF3, ACTA2, ACTB, ACTG1, ACTR3, ADD3, ADSL, ADTRP, AFF3, AHI1, AKAP13, ALOX5AP, ANAPC11, ANTKMT, ANXA1, ANXA5, AP3S1, APLP2, APMAP, APOBEC3C, APOBEC3G, ARAP2, ARF5, ARHGAP15, ARID4B, ARID5A, ARID5B, ARL4C, ARL6IP1, ARL6IP5, ARMH1, ARPC1B, ARPC2, ARPC3, ARPC5L, ARRB2, ASAP1, ASB2, ASCL2, ATG7, ATP5IF1, ATP5MC3, ATP5MF, ATP5PF, ATP6V0C, ATP8A1, ATP9A, B2M, B3GNT2, BANF1, BATF, BBLN, BCAT1, BCL2L1, BCL6, BICDL1, BIRC3, BMERB1, BPTF, BRK1, BSG, BTLA, C1orf162, CACYBP, CADM1, CALM2, CALM3, CALR, CAMK4, CAPN3, CARD16, CARHSP1, CASP1, CASP3, CAV1, CBLB, CCDC167, CCDC50, CCL4, CCL5, CCND2, CCND3, CCR2, CCR4, CCR5, CCR7, CD2, CD200, CD247, CD27, CD28, CD38, CD3D, CD4, CD40LG, CD48, CD53, CD55, CD59, CD6, CD63, CD69, CD7, CD74, CD79A, CD81, CD82, CD84, CD8B, CD99, CDC25B, CDK2AP2, CDK6, CDKN1A, CDKN2A, CEMIP2, CEP128, CFLAR, CHI3L2, CHST12, CISH, CITED2, CKLF, CLDND1, CLEC2B, CLIC1, CMC1, CMTM6, CNIH1, CNN2, CNOT6L, COA1, CORO1B, COTL1, COX6A1, COX6C, COX7A2, COX8A, CPM, CPNE7, CREM, CRIP1, CRTAM, CSRNP1, CST7, CSTB, CTLA4, CTSA, CTSB, CTSC, CUL9, CXCL13, CXCR3, CXCR5, CXCR6, CYBA, CYLD, DBI, DDX5, DEK, DENND2D, DGKZ, DHRS7, DNAJB14, DNAJC1, DNPH1, DOK2, DPP7, DRAP1, DTHD1, DUSP1, DUSP2, DUSP4, DUSP6, DYNLL1, DYNLRB1, EEF1A1, EEF1B2, EEF1G, EID1, ELAPOR1, ELMO1, ELOB, EMP3, ENC1, ENO1, EOMES, EPSTI1, ETV7, EXOSC9, EZR, F2R, F5, FABP5, FAIM2, FAM43A, FAS, FASLG, FBLN7, FBXO32, FCMR, FCRL3, FKBP11, FKBP1A, FKBP5, FLT3LG, FOS, FOXP3, FYB1, FYN, FZD3, GABARAPL1, GABPB1, GADD45A, GADD45B, GALM, GALNT1, GAPDH, GBP2, GBP5, GEM, GFOD1, GGA2, GIMAP1, GIMAP4, GIMAP5, GIMAP7, GK, GLRX, GNB4, GNG4, GNG5, GNG8, GPX1, GSTP1, GTPBP8, GYG1, GYPC, GZMA, GZMK, GZMM, H2AZ1, H2AZ2, H3-3A, H3-3B, HAVCR2, HBS1L, HCST, HERPUD1, HIF1A, HLA-A, HLA-B, HLA-DMA, HLA-DPA1, HLA-DPB1, HLA-DQA1, HLA-DQB1, HLA-DRA, HLA-DRB1, HLA-DRB5, HMGB1, HMGN1, HMGN3, HMOX1, HNRNPLL, HOXB2, HPCAL1, HSPA1A, HSPA5, ICA1, ICOS, IDH2, IDI1, IFI27L2, IFI6, IFITM1, IFNG, IFT25, IGFBP4, IGFLR1, IKZF2, IKZF3, IKZF4, IL10, IL10RA, IL21, IL2RA, IL2RB, IL2RG, IL32, IL6R, IL6ST, IL7R, IRAG2, IRF2BP2, ISCU, ISG15, ISG20, ITGA4, ITGAE, ITGAL, ITGB2, ITM2A, ITM2C, JAKMIP1, KCNK5, KDELR2, KIAA0319L, KLF12, KLF2, KSR2, LAG3, LAPTM5, LAT, LBH, LDHB, LDLRAD4, LDLRAP1, LEF1, LGALS3, LGMN, LHFPL6, LIME1, LIMS1, LIMS2, LPP, LPXN, LRBA, LSP1, LTA, LTB, LY6E, LYST, MACF1, MAF, MAGEH1, MAN2A1, MAP1LC3B, MAP3K8, MAP4K1, MAPKAPK3, MAST4, MAT2B, MCL1, MCM5, MGAT4A, MIB2, MICAL2, MIF4GD, MRPL10, MRPL41, MRPS6, MSI2, MT-ND3, MT1E, MT2A, MTSS1, MYC, MYCBP2, MYL6, MYL6B, MYLIP, MYO7A, NAB1, NABP1, NAMPT, NBEAL1, NCALD, NCF4, NCOA1, NCOA7, NDFIP2, NDUFA1, NDUFB1, NDUFB2, NDUFV2, NEK7, NELL2, NFATC1, NFATC2, NFKBIA, NFKBIZ, NHERF1, NINJ2, NKG7, NMB, NOP53, NOP58, NOSIP, NPC2, NPIPB5, NR3C1, NR4A2, NUCB2, NUDT16, OASL, OAZ1, P2RY10, PABPC1, PACSIN1, PAM, PARK7, PARP1, PASK, PBXIP1, PCBP1, PCBP2, PCBP3, PCED1B, PDCD1, PDCD6, PDE4B, PDE4D, PDE7B, PEBP1, PELI1, PFN1, PGAM1, PGLS, PGM2L1, PHACTR2, PHTF2, PIM2, PKM, PLAAT4, PLAC8, PLEK, PMAIP1, POMP, PON2, POP4, POU2AF1, POU2F2, PPM1G, PPM1M, PPP1CC, PPP1R15A, PPP1R16B, PPP1R18, PRDM1, PRDX1, PRDX5, PRF1, PRKCH, PRRC2B, PSAP, PSMB10, PSMB3, PSMB8, PSMB9, PSTPIP1, PTMS, PTP4A2, PTPN11, PTPN13, PTPN14, PTPN2, PTPN7, PTPRC, PTPRCAP, PTPRN2, PTTG1, PVALB, PYHIN1, QPRT, RAB11FIP1, RAB27A, RAB37, RABAC1, RAC2, RAD23B, RAN, RAP1A, RASGRP1, RASGRP2, RDH10, RESF1, REXO2, RGS1, RGS10, RGS2, RHOA, RHOB, RHOC, RHOG, RHOH, RILPL2, RIPOR2, RNASET2, RNF19A, RNF213, ROMO1, RPL10, RPL10A, RPL11, RPL12, RPL13, RPL13A, RPL14, RPL17, RPL18, RPL18A, RPL19, RPL21, RPL22, RPL23A, RPL26, RPL27, RPL27A, RPL28, RPL29, RPL3, RPL30, RPL31, RPL32, RPL34, RPL35, RPL35A, RPL36, RPL36A, RPL37, RPL37A, RPL38, RPL39, RPL4, RPL41, RPL5, RPL9, RPLP0, RPLP2, RPS10, RPS12, RPS13, RPS14, RPS15, RPS15A, RPS16, RPS18, RPS19, RPS2, RPS20, RPS21, RPS23, RPS25, RPS27, RPS27A, RPS27L, RPS28, RPS29, RPS3, RPS3A, RPS4X, RPS4Y1, RPS5, RPS6, RPS8, RPS9, RPSA, RPSA2, RRP1B, RTKN2, RUNX3, S100A10, S100A4, S100A6, S1PR1, SAMHD1, SAMSN1, SARDH, SASH3, SAT1, SCAMP2, SCGB3A1, SCML4, SEC11A, SEC11C, SEC24C, SEC61B, SELENOT, SELENOW, SELL, SELPLG, SEMA4D, SERF2, SERP2, SERPINE2, SFT2D1, SFXN1, SH2D1A, SH2D2A, SH3BP5, SH3KBP1, SH3TC1, SIRPG, SKAP1, SLA, SLAMF1, SLAMF6, SLAMF7, SLC20A1, SLC25A46, SLC25A5, SLC27A2, SLC40A1, SLC9A9, SMAD1, SMARCA2, SMCO4, SMIM43, SNAP47, SNX9, SOCS1, SOD1, SORL1, SPCS1, SPCS2, SPN, SPOCK2, SPTAN1, SREBF2, SRGN, SRRM2, ST8SIA1, STAM, STAT1, STING1, STK17A, STK17B, STMN1, STN1, STOM, STX11, SUB1, SURF4, SYNE2, TAGAP, TAGLN2, TAP1, TAX1BP1, TBC1D2B, TBC1D4, TCF7, TENT5C, THADA, TIAM1, TIGIT, TIMM8B, TIMP1, TLE3, TLE5, TMBIM6, TMEM134, TMEM243, TMEM256, TMEM64, TMEM70, TMSB10, TMSB4X, TNFAIP3, TNFAIP8, TNFRSF18, TNFRSF1B, TNFRSF4, TNFSF8, TNIP1, TNIP3, TOMM7, TOX, TOX2, TP53INP1, TPI1, TPP1, TPR, TPST2, TPT1, TRABD2A, TRAM1, TRAT1, TSC22D1, TSHZ2, TSPAN5, TTN, TXNDC11, TXNIP, TYMP, UBA52, UBB, UBC, UBE2E3, UBL5, UBXN4, UCP2, UGP2, UQCRC2, UQCRQ, USP11, USP15, VAMP5, VCP, VDAC1, VIM, VIPR2, VOPP1, WDR83OS, WIPF1, WNK1, XXYLT1, YWHAB, YWHAQ, ZAP70, ZBTB38, ZC3H12D, ZFP36, ZFP36L1, ZFP36L2, ZNF331, ZNF580, ZNF706, ZNRF1
Column: bcd-21-0075_supplementary_tables_suppst1-st12.xlsx-Table_S4-Supplementary_Table_S4_Markers_of_CD4_and_CD8_T-cell_subpopulations
Caption: Click here for additional data file

Genes (341): ACP5, ACTG1, AHNAK, ANXA1, ANXA5, AP3S1, APLP2, ARF5, ARHGAP15, ARID4B, ARID5B, ARL6IP1, ARPC1B, ARPC2, ATG7, ATP5MC3, ATP9A, B3GNT2, BATF, BBLN, BHLHE40, BICDL1, BMERB1, C1orf162, CADM1, CALM3, CALR, CAMK4, CARHSP1, CAV1, CBLB, CCL3, CCL4, CCR7, CD200, CD27, CD38, CD3D, CD52, CD55, CD7, CD81, CD82, CD84, CDK2AP2, CHI3L2, CISH, CLDND1, CMC1, CMTM7, CORO1B, COTL1, COX5A, COX6A1, CRTAM, CSF1, CSRNP1, CST7, CTLA4, CTSB, CTSW, CXCL13, CXCR6, DDIT4, DENND2D, DGKZ, DUSP1, DUSP2, DUSP4, DYNLL1, EEF1A1, EEF1B2, EEF1G, EID1, EIF3E, EMP3, ENC1, EZR, FABP5, FAM3C, FASLG, FCMR, FGFBP2, FKBP11, FKBP1A, FLT3LG, FOS, FXYD2, FXYD5, GALM, GALNT1, GAPDH, GBP2, GEM, GFOD1, GNG4, GNG5, GNLY, GPR183, GTPBP8, GZMA, GZMB, GZMK, GZMM, H1-2, H3-3A, H3-3B, HAVCR2, HBS1L, HERPUD1, HIF1A, HLA-DMA, HLA-DRA, HLA-DRB1, HLA-DRB5, HMOX1, HOPX, HSP90AB1, HSPA5, ICA1, ICOS, ID2, ID3, IFITM1, IFITM2, IFITM3, IFNG, IGFLR1, IL10, IL7R, IRAG2, ISG20, ITGAE, ITGB1, ITM2A, ITM2C, JUN, KDELR2, KDM6B, KLF2, KLRB1, KLRD1, LAG3, LAIR1, LAT, LBH, LDHB, LDLRAP1, LEF1, LGALS1, LGALS3, LIMS1, LTB, LYST, MAGEH1, MAL, MAP1LC3A, MAP3K8, MCM5, MPG, MT1E, MYC, MYL6B, NAB1, NCOA1, NCR3, NDFIP2, NELL2, NFATC1, NFKBIA, NKG7, NMB, NOP53, NOSIP, NR4A2, NR4A3, NSG1, NUCB2, OXNAD1, PABPC1, PAM, PARK7, PCBP3, PCSK1N, PDCD1, PDE4D, PELI1, PGAM1, PIM1, PIM2, PKM, PLAC8, PMAIP1, POP4, PPM1G, PPP1CC, PPP1R15A, PRDM1, PRF1, PRMT2, PSMD8, PTGER2, PTMS, PTPN11, PTPN7, PTPRCAP, QPRT, RAB27A, RAC2, RAD23B, RANBP1, RASGRP2, REL, RELB, RGS1, RGS2, RHOB, RILPL2, RIPOR2, RNF19A, RORA, RPL10, RPL10A, RPL11, RPL13, RPL14, RPL18A, RPL19, RPL21, RPL22, RPL29, RPL3, RPL30, RPL32, RPL34, RPL35, RPL39, RPL4, RPL5, RPL7, RPL9, RPLP0, RPS10, RPS12, RPS13, RPS14, RPS16, RPS18, RPS19, RPS23, RPS27, RPS27A, RPS29, RPS3, RPS3A, RPS4X, RPS5, RPS6, RPS8, RPS9, RPSA, S100A10, S100A11, S100A4, S100A6, S100B, S1PR1, SAMD3, SAT1, SCML4, SELL, SEMA4A, SERP2, SERPINB1, SH2D1A, SH2D2A, SIRPG, SLA, SLAMF7, SLC25A3, SLC25A5, SMCO4, SMIM43, SNAP47, SNX9, SOD1, SORL1, SPN, SPTAN1, SRGN, SRRT, STAT3, STING1, STMN1, STX11, SUB1, SUMO2, SURF4, TAGLN2, TBC1D4, TCF7, THEM4, TIGIT, TIMD4, TIMP1, TLE5, TMBIM6, TMEM123, TMEM14C, TMSB10, TNFAIP3, TNFRSF18, TNFRSF1B, TNFRSF9, TNIP3, TOX, TOX2, TP53INP1, TPI1, TPT1, TRABD2A, TSC22D1, TSC22D3, TSHZ2, TTN, TXK, TXNDC11, TXNDC17, TXNIP, UBB, UBC, UCP2, VDAC1, VIM, WDR74, XBP1, XCL1, XCL2, ZFP36L1, ZFP36L2, ZNF683
Column: bcd-21-0075_supplementary_tables_suppst1-st12.xlsx-Table_S4-Unnamed_10
Caption: Click here for additional data file

Genes (36): ARID1A, ATP6V1B2, B2M, BCL2, BCL7A, BIRC6, CARD11, CCND3, CIITA, CREBBP, DDX3X, DTX1, EEF1A1, EZH2, GNA13, H1-4, ID3, IGLL5, IRF4, IRF8, KLHL6, KMT2A, KMT2D, MEF2B, MYC, NFKBIE, RRAGC, SHH, SMARCA4, SOCS1, SPEN, STAT6, TCF4, TNFAIP3, TNFRSF14, ZEB2
Column: bcd-21-0075_supplementary_tables_suppst1-st12.xlsx-Table_S6-Unnamed_14
Caption: Click here for additional data file

Genes (445): ACAP1, ACTG1, ACTR2, ACTR3, ACY3, ADA, ADAM28, AFF3, AFMID, AGPAT5, AKR1B1, ALDH2, ALDOA, ALOX5, APBB1IP, ARF1, ARHGAP4, ARPC1A, ARPC1B, ARPC2, ARPC5, ATF5, ATF7IP2, ATP2A3, ATP5F1C, ATP6V0E1, ATP6V1F, ATP6V1G1, ATP8A1, ATRAID, B2M, BAD, BATF, BCL2, BCL7B, BIRC3, BLK, BTG1, BUD23, BUD31, BZW1, C11orf58, C12orf75, CALHM6, CAPG, CAPZA1, CCDC126, CCDC85A, CCND3, CCT4, CD19, CD48, CD52, CD53, CD70, CD72, CD83, CDC42, CDC42SE2, CDK14, CDK2AP2, CHCHD2, CHLSN, CHST15, CLTB, CMTM7, CNN2, CNR1, COPS5, CORO1A, COX4I1, COX6C, COX7C, COX8A, COXFA4, CPNE5, CRIP1, CSK, CSNK2B, CTNNBL1, CTSS, CUL1, CUTA, CUX1, CXCR4, CYB561A3, CYB5A, CYB5R3, CYBA, CYCS, CYFIP2, CYTIP, DAP, DAZAP2, DBI, DBNL, DCAF12, DDIT3, DDIT4, DDX5, DEF8, DEMA1, DENND3, DMD, DNAJB6, DNAJB9, DNAJC5B, DTNBP1, DTX2, DUSP1, EEF1B2, EEF2, EEPD1, EIF1, EIF1AX, EIF1AY, EIF2S3, EIF4H, ELMO1, ELOC, EML6, EMP3, EPC1, EPS15, ERAP2, ERICH1, ERP29, ERV3-1, ETS1, FADS3, FAM3C, FASTK, FCER2, FCGR2B, FCRL1, FCRL3, FCRLA, FIS1, FOS, FOXP1, FTL, GADD45B, GCA, GCC2, GGA2, GGCT, GMFG, GNG10, GRAMD1C, GSAP, GTF2E2, H1-2, H3-3B, H4C3, HCLS1, HERPUD1, HLA-A, HLA-C, HLA-DMA, HLA-DOB, HLA-DPA1, HLA-DPB1, HLA-DQA2, HLA-DQB2, HLA-DRB1, HLA-DRB5, HLA-F, HMCES, HMGB2, HSH2D, HSPA5, HSPA8, HVCN1, ICAM3, ID2, ID3, IDH2, IDI1, IER2, IFITM1, IGLL5, IK, IL10RB, IL40, ING3, IRF7, ISG20, ITGB1, ITGB2, JCHAIN, JUN, JUNB, KIF5B, KLF6, KLHL6, KMO, KMT2C, KMT2E, LAMTOR4, LAPTM5, LAT2, LBH, LGALS1, LILRB1, LIMD2, LIMS1, LPP, LRIF1, LRRK2, LSM6, LTB, LY86, LY9, LYRM4, MAD1L1, MAGEF1, MALSU1, MBD4, MDH2, MDM2, MED10, MEF2C, MFHAS1, MGMT, MIEN1, MIF4GD, MPLKIP, MRPL41, MRPL51, MRPS21, MRPS24, MSH6, MSI2, MSL3, MT-ATP6, MT-ATP8, MT-CO1, MT-CO2, MT-CO3, MT-CYB, MT-ND1, MT-ND2, MT-ND3, MT-ND4, MT-ND4L, MT-ND5, MT-ND6, MX2, MYL12B, MYLIP, MZB1, NAA38, NACA, NANS, NBEAL1, NBPF1, NDUFA13, NDUFB2, NEIL1, NIBAN3, NINJ1, NME1-NME2, NOP10, NPC2, NSD3, NSUN5, NUCKS1, NUDT1, OAZ1, OGT, OSBPL3, PAPSS1, PARK7, PARVG, PCBD1, PDCD6, PDGFD, PDLIM1, PDLIM2, PFKP, PFN1, PHF14, PHPT1, PIK3CG, PITPNC1, PKM, PLEK, PM20D2, PMAIP1, PNOC, PNPLA8, PNRC1, POLR2J, PPIA, PPIB, PPP1CA, PPP1R15A, PRDX2, PRDX6, PRNP, PRPSAP2, PSMB10, PSMB9, PTK2B, PYURF, RAB11FIP1, RAB2A, RABAC1, RAP1B, RASGRP2, RASL11A, RASSF6, RBBP4, RBBP7, RBIS, RBM17, RCC1, RCSD1, REL, RESF1, RGS1, RGS10, RGS2, RHEB, RHOH, RNGTT, RPL13, RPL14, RPL15, RPL21, RPL22, RPL23, RPL23A, RPL24, RPL26, RPL27A, RPL30, RPL31, RPL34, RPL36, RPL37, RPL37A, RPL5, RPL7, RPL7A, RPLP0, RPLP1, RPS11, RPS13, RPS15A, RPS20, RPS27, RPS4Y1, RPS7, RPS9, RRAS2, RSBN1L, S100A10, SBDS, SCCPDH, SCPEP1, SEC61G, SECISBP2, SELL, SETBP1, SH3BGRL3, SH3BP5, SIK1, SLA, SLAMF6, SLC25A37, SLC25A6, SLC2A3, SMIM14, SMIM29, SNAP23, SND1, SNX10, SNX22, SNX29, SOCS1, SON, SORL1, SP110, SP140, SPIB, SREBF2, SRP14, SRSF10, SSBP2, SSH2, STAG3, STIM2, STK17A, STYXL1, SUB1, SUMF2, SUMO2, SWAP70, SYK, SYNGR2, SYPL1, SYT17, TANK, TAX1BP1, TCEA1, TCF4, TCL1A, TCL1B, TESC, TMEM123, TMSB10, TMUB1, TNFRSF13C, TNFRSF14, TOMM7, TOX, TP53INP1, TPD52, TPM3, TRA2A, TRABD, TRIAP1, TSC22D3, TSC22D4, TSPO, TTC14, TTN, TUBA1A, TUBB4B, TXN, TXNIP, UBE2E2, UCHL1, UQCRB, VAMP2, VIM, VPREB3, YWHAH, ZFP36L1, ZNF331, ZNF706, ZNF827, ZNHIT1, ZRANB2
Column: bcd-21-0075_supplementary_tables_suppst1-st12.xlsx-Table_S7-Supplementary_Table_S7_Differentially_expressed_genes_between_mutant_versus_wild-type_samples_for_KMT2D_CREBBP_and_EZH2
Caption: Click here for additional data file

Genes (715): AASDHPPT, ABI1, ABLIM1, ACAA2, ACP5, ACTB, ACTG1, ACTR2, ACY3, ADAM28, ADD3, ADH5, AFF2, AFF3, AFMID, AIM2, ALDH2, ALDOA, ALG13, ANK1, ANXA2, ANXA6, AP3B1, AP3S1, APOBEC3C, ARF1, ARGLU1, ARHGAP15, ARHGAP24, ARHGAP4, ARHGDIB, ARL11, ARL5A, ARL6IP6, ARMCX3, ARMCX6, ARPC1A, ARPC1B, ARPC5, ATF4, ATF5, ATF6B, ATP2A3, ATP5F1B, ATP5F1E, ATP5MC3, ATP5PD, ATP6AP1, ATP6AP2, ATP6V0B, ATP8A1, ATRX, B2M, BACH2, BAG6, BANK1, BASP1, BCAP31, BCL10, BCL2, BET1, BICD1, BIK, BIRC3, BLK, BLNK, BLOC1S1, BLOC1S4, BTF3, BTG1, BTG2, BTK, BUB3, BUD23, C12orf57, C12orf75, C1orf162, CACYBP, CALHM6, CALM1, CALR, CAP1, CAPG, CAPZA1, CASP4, CAT, CBX3, CCDC124, CCDC50, CCDC85B, CCND3, CCT3, CCT5, CD180, CD1C, CD40, CD44, CD48, CD52, CD53, CD59, CD70, CD79B, CD99, CDC42, CDCA7L, CDK14, CERS4, CFL1, CHCHD2, CHI3L2, CHLSN, CHMP7, CHURC1, CIB1, CIRBP, CKS2, CLDND1, CLIC1, CLTA, CNN2, CNPY2, CNPY3, COA3, CORO1A, COX6C, COX7B, CPNE5, CR2, CSNK2B, CTNNBL1, CTSS, CUX1, CXCR4, CXXC5, CYB561A3, CYB5A, CYBA, CYBB, CYFIP2, CYTIP, DAAM1, DAP, DARS1, DAXX, DAZAP2, DCAF12, DCK, DCLRE1C, DDIT4, DENND3, DHRS7, DKC1, DMAC1, DMD, DNAJA2, DNAJC15, DNAJC4, DNPH1, DTNBP1, DYNLT3, EBF1, EEF1D, EEPD1, EIF2S3, EIF3F, ELOVL5, EML6, EMP3, ERICH1, ESD, ETS1, EWSR1, FAM162A, FASTK, FBXL5, FCER2, FCGR2B, FCMR, FCRL1, FCRL3, FDX1, FGD2, FKBP8, FOS, FOXP1, FTH1, FTL, FUNDC2, FUS, FXYD5, G3BP1, GABARAP, GADD45B, GAPDH, GCA, GCHFR, GDI1, GLO1, GM2A, GMFG, GNAI2, GPI, GPSM3, GPX1, GRAMD1C, GRHPR, GSTO1, GTF2E2, GYPC, H1-2, H2AJ, H2BC12, H3-3A, H3-3B, H4C3, HADH, HCST, HLA-A, HLA-B, HLA-C, HLA-DMA, HLA-DMB, HLA-DOA, HLA-DOB, HLA-DPA1, HLA-DPB1, HLA-DQA1, HLA-DQA2, HLA-DQB1, HLA-DQB2, HLA-DRA, HLA-DRB1, HLA-E, HLA-F, HMCES, HMGN1, HNRNPA3, HNRNPC, HNRNPF, HNRNPK, HNRNPR, HNRNPU, HSD17B10, HSP90AA1, HSP90AB1, HSP90B1, HSPA5, HSPA8, HSPB1, HSPD1, HSPE1, HTATSF1, HTR3A, IAH1, ICAM3, ID2, ID3, IDH2, IDH3G, IDI1, IER2, IFI16, IFI27L2, IFI30, IFITM1, IFITM2, IFNGR1, IFRD1, IFT57, IGBP1, IGLL5, IL16, IL21R, IL2RG, IL4R, IMP4, IQGAP1, IRF1, IRF8, ISG15, ISG20, ITGB1, ITGB2, ITM2B, ITPR1, ITPR2, IZUMO4, JCHAIN, JUN, KIAA0040, KIF5B, KLF12, KLF6, KRAS, LAPTM5, LAT2, LBH, LBR, LGALS1, LHPP, LIMS1, LITAF, LMO4, LPP, LRCH1, LRIF1, LSM2, LSP1, LTA4H, LTB, LY9, LYPLAL1, LYRM4, LYSMD2, MAGED2, MANBA, MAP3K8, MAPRE2, MARCKSL1, MAST4, MAT2B, MATR3, MBNL2, MCL1, MCM3, MCM5, MCTS1, MDM2, MEF2A, METAP2, MFHAS1, MGAT5, MGMT, MIF4GD, MMADHC, MME, MORF4L2, MPC2, MRFAP1L1, MRPL41, MRPL50, MRPL51, MRPL57, MRPS18B, MRPS21, MRPS6, MS4A1, MSI2, MSL3, MSN, MT-ATP6, MT-ATP8, MT-CO1, MT-CO3, MT-CYB, MT-ND1, MT-ND2, MT-ND3, MT-ND4, MT-ND4L, MT-ND5, MUC16, MX1, MX2, MYBL1, MYLIP, MZB1, MZT2A, N4BP2L2, NAA38, NBEAL1, NBPF10, NCF1, NCOA4, NDFIP1, NDUFA1, NDUFA12, NDUFA13, NDUFA3, NDUFA6, NDUFB10, NDUFB11, NDUFB2, NDUFB3, NDUFB9, NDUFS2, NEIL1, NFATC2, NIBAN3, NIN, NKAP, NME1-NME2, NONO, NPM1, NR3C1, NSA2, NSL1, NT5DC1, NUCKS1, NUCLEOLIN, OAZ1, OGT, P2RY10, P2RY8, PARP14, PARVG, PAWR, PBDC1, PCBP2, PDCD4, PDE4B, PDIA3, PDIA4, PDK3, PDLIM1, PFDN5, PFN1, PGK1, PHB1, PHF6, PHTF2, PIM2, PIN4, PITPNC1, PKIG, PKM, PLP2, PMAIP1, PMVK, PNOC, PNRC1, POLD4, POLR2A, POLR2L, POLR3GL, POMP, POU2F2, PPDPF, PPP1CC, PPP1R18, PPP2R1A, PPP3CA, PQBP1, PRDM15, PRDX1, PRDX4, PRDX6, PRKACB, PRKAR1A, PRPF40A, PRPS1, PRPSAP2, PSMA3, PSMA4, PSMA5, PSMA6, PSMB10, PSMB3, PSMB7, PSMB8, PSMB9, PSMD10, PSMD6, PSMD8, PSME1, PSME2, PTK2, PTK2B, PTMA, PTPMT1, PTPN18, PTPN7, PTPRC, PTRHD1, PWP1, PYURF, QRSL1, R3HDM4, RAB11A, RABGAP1L, RALGPS2, RAP1B, RAP2C, RASGRP2, RASL11A, RASSF6, RBBP4, RBBP7, RBM17, RBM3, RBMX, RBPJ, RCC1, RCSD1, REL, RESF1, RFC1, RGCC, RGS1, RGS10, RGS13, RHEX, RHOF, RHOG, RHOH, RNASEH2B, RNASET2, RNF113A, RNF13, RNF141, RNF144B, RNF145, RNF19A, RNF5, RPL18A, RPL21, RPL27A, RPL28, RPL30, RPL31, RPL32, RPL36, RPL38, RPL39, RPL41, RPL7L1, RPL9, RPLP0, RPLP1, RPLP2, RPS12, RPS13, RPS2, RPS20, RPS21, RPS26, RPS27, RPS28, RPS29, RPS4X, RPS4Y1, RPS5, RPS7, RPS8, RPSA, RPSA2, RRAGA, RSBN1L, RSL1D1, RUBCNL, RUNX1, S100A10, S100A11, SARAF, SASH3, SAT1, SCIMP, SDCBP, SDHA, SDHC, SDHD, SEC62, SELL, SEPHS2, SERPINA9, SERPINB1, SESN3, SETBP1, SETX, SGSM3, SH3BGRL, SH3BGRL3, SH3BP5, SIK1, SIT1, SKP1, SLA, SLAMF1, SLAMF6, SLC25A37, SLC25A5, SLC25A6, SLC2A3, SMAP2, SMARCE1, SMC1A, SMDT1, SMIM14, SMIM29, SMS, SNRPB2, SNRPD3, SNRPE, SNX2, SNX22, SNX29, SOD1, SP100, SP110, SP140, SPIB, SQOR, SRGN, SRP9, SRSF1, SSB, SSBP2, SSR1, SSR4, ST13, STAG2, STAT1, STIM2, STK17B, STMN1, STMP1, STX7, SUB1, SUGCT, SYK, SYNGR2, SYPL1, SYTL1, SYVN1, TACC1, TAF7, TAGAP, TAGLN2, TANK, TAP1, TBC1D1, TBC1D10C, TBCC, TCEA1, TCEAL8, TCL1A, TCTN1, TERF2IP, TES, TESC, TGFBR2, THOC3, TIMM17B, TLE5, TMEM156, TMPO, TMSB4X, TMT1A, TMUB1, TNFAIP8, TNFRSF13C, TNFRSF17, TOMM7, TOX, TPR, TPT1, TRA2B, TRABD, TRAF5, TRAPPC1, TRAPPC6A, TREX1, TRIB2, TSC22D3, TSPAN13, TSPO, TSPYL1, TSPYL2, TSR2, TTC3, TTN, TUBA4A, TUBB, TXN, TXNIP, U2AF1L4, UBA1, UBAC2, UBB, UBC, UBE2E2, UBE2N, UBQLN2, UCP2, UGP2, UPF2, USP11, UXT, VAMP8, VASP, VBP1, VEZT, VIM, VOPP1, VPREB3, WAS, WDR74, XRCC5, XRCC6, YME1L1, YWHAB, YWHAQ, YWHAZ, ZC3H11A, ZEB2, ZFP36L2, ZNF10, ZNF207, ZNF24, ZNF281, ZNF580, ZNHIT1, ZRANB2, ZYX
Column: bcd-21-0075_supplementary_tables_suppst1-st12.xlsx-Table_S7-Unnamed_7
Caption: Click here for additional data file

Genes (799): ABHD14B, ABHD3, ABHD5, ABI1, ACAP1, ACTB, ACTG1, ACYP2, ADA, AFF3, AGPAT5, AIM2, AKAP13, AKNA, AKR7A2, ALDOA, ALG13, ALKBH7, ALOX5, ANK1, ANKRD49, AP1S2, AP3B1, AP3S1, APRT, ARF6, ARGLU1, ARHGAP15, ARHGAP24, ARHGAP25, ARHGAP4, ARHGAP45, ARHGDIA, ARHGEF7, ARID1B, ARL11, ARL5A, ARL6IP4, ARMCX6, ARPC1B, ARPC2, ARPC5, ARPC5L, ASAP1, ASB13, ATF5, ATG16L2, ATIC, ATOX1, ATP1A1, ATP5F1D, ATP5F1E, ATP5MC2, ATP5ME, ATP5MG, ATP5MJ, ATP5PF, ATP5PO, ATP6V0C, ATP6V0D1, ATP6V0E1, ATP8A1, ATRX, ATXN10, AUP1, B2M, B4GALT1, BABAM1, BACE2, BASP1, BCAP31, BCL2, BCL7A, BIK, BIRC3, BLK, BLNK, BLOC1S1, BLOC1S2, BRD2, BSG, BTF3, BTK, C12orf75, C18orf32, C19orf25, C19orf53, C1QBP, C22orf39, CACYBP, CALHM6, CAMK2D, CAP1, CASP4, CBLB, CCDC107, CCDC12, CCDC167, CCDC85A, CCDC85B, CCND3, CCNI, CCS, CCT3, CCT5, CCT6A, CD164, CD1C, CD22, CD27, CD37, CD44, CD47, CD48, CD53, CD69, CD70, CD72, CD74, CD79A, CD79B, CD82, CD83, CD99, CDC40, CDC42SE2, CDCA7L, CDK2AP2, CDKN1B, CENPC, CEPT1, CFAP251, CGGBP1, CHCHD10, CHCHD3, CHI3L2, CHL1, CIB1, CIITA, CIRBP, CKS1B, CKS2, CLEC2D, CMTM6, CMTM7, CNBP, CNIH1, CNN2, CNOT2, CNOT4, CNOT6L, CNOT7, CNPY3, CNR1, CNST, COBLL1, COMMD3, COMMD7, COMTD1, COPS9, COPZ1, CORO1A, CORO1B, COX7A2, COX7B, CPNE3, CPNE5, CR2, CRELD2, CRIP1, CSRNP1, CSTB, CTDNEP1, CTSB, CTSH, CUTA, CUX1, CXCR4, CXCR5, CXXC5, CYB561D2, CYB5A, CYBA, CYBB, CYRIB, CYTIP, DAXX, DBI, DCLRE1C, DCTN3, DDIT3, DDIT4, DDX5, DEF8, DEK, DERL2, DHPS, DKC1, DMD, DNAJA1, DNAJB14, DNAJC4, DNAJC5B, DNPH1, DPEP2, DPH1, DRAM2, DTNBP1, DUSP1, DUSP2, EAF2, EBF1, EEF1B2, EEF1D, EEIG1, EID1, EIF1, EIF1AX, EIF1AY, EIF1B, EIF2S3, EIF4E, EIF4H, ELF2, ELL3, ELOVL5, ELP5, EMB, EMC6, EML6, EMP3, ENO1, EPC1, EPSTI1, ERICH1, ERP44, ETS1, EVI2B, EVL, EXOG, EZR, FAAP20, FAU, FBXL15, FBXW11, FCER2, FCMR, FCRL2, FCRL3, FCRLA, FOXP1, FTH1, FUS, FXYD5, FYRD1, GABARAP, GADD45B, GAPDH, GAPT, GCSAM, GMDS, GMFG, GNA13, GNB5, GNPTG, GOLPH3, GPBP1, GPCPD1, GPSM3, GRHPR, GRSF1, GSN, GSTK1, GSTP1, GTF2E2, GUK1, GYPC, H1-2, H2AJ, H2AZ1, HDAC9, HECTD1, HERC2, HIF1A, HINT1, HIP1R, HLA-A, HLA-B, HLA-C, HLA-DMA, HLA-DMB, HLA-DOA, HLA-DOB, HLA-DPA1, HLA-DPB1, HLA-DQA1, HLA-DQA2, HLA-DQB1, HLA-DQB2, HLA-DRA, HLA-DRB1, HLA-DRB5, HLA-E, HLA-F, HMGA1, HMGN2, HNRNPD, HNRNPR, HSD17B10, HSDL2, HSP90AA1, HSP90AB1, HSP90B1, HSPA5, HSPA8, HSPB1, HSPD1, HSPE1, HTR3A, ICAM3, ID3, IDH2, IFI30, IFITM1, IFITM2, IFNAR2, IFNGR1, IFNGR2, IFRD1, IGBP1, IKZF3, IL2RG, IL40, IMP4, IMPDH1, IMPDH2, INPP5F, INSIG1, IRAG2, IRF1, ISG15, ISG20, ITGA4, ITGAE, ITGB1, ITPR2, IZUMO4, JCHAIN, JMJD1C, JPT1, JUN, JUNB, JUND, JUP, KANSL1, KDELR1, KDM4B, KLF6, KLHL14, KMO, KMT2E, KRTCAP2, KTN1, LAMTOR5, LAP3, LAPTM4A, LAPTM5, LAT2, LBH, LCK, LCP1, LDHA, LGALS1, LGALS9, LILRB1, LMBRD1, LMO2, LRCH1, LRPAP1, LRRK1, LSM6, LY86, LY9, LYPD6B, LYPLAL1, LYRM4, LYSMD2, MAGED2, MAN2B1, MAP4K1, MAPK8IP3, MAST4, MBD4, MBP, MCL1, MCM5, MCTP2, MCTS1, MEAF6, MEF2C, METTL17, MFHAS1, MICOS10, MORF4L1, MPPE1, MRPL52, MRPL54, MRPS26, MS4A1, MS4A7, MSH6, MSI2, MSL3, MSN, MT-ATP6, MT-ATP8, MT-CO1, MT-CO2, MT-CO3, MT-CYB, MT-ND1, MT-ND2, MT-ND3, MT-ND4, MT-ND4L, MT-ND5, MT-ND6, MTA3, MTHFD2, MTIF3, MTLN, MYC, MYL6, MZB1, N4BP2, N4BP2L2, NAA10, NAA38, NACA, NANS, NAPRT, NBEAL1, NBPF15, NCF4, NDUFA3, NDUFB1, NDUFB11, NDUFB9, NDUFC1, NDUFC2, NDUFS7, NDUFV1, NFKBIA, NIBAN3, NIN, NME3, NONO, NR3C1, NSD3, NT5C, NUDT1, NUDT4, NUMA1, OAS1, OCIAD1, OGT, ORAI2, OS9, OSBPL10, P2RY8, PABPC1, PAFAH1B1, PAGR1, PARVG, PASK, PAX5, PCBD1, PCBP2, PCM1, PCMTD1, PDCD2, PDCD4, PDE4D, PDGFD, PDIA4, PDK3, PDLIM2, PET100, PFDN5, PFKL, PGK1, PHF11, PHF3, PHF6, PHPT1, PHTF2, PIH1D1, PIM2, PIP4K2A, PKIG, PKM, PLEKHF2, PLEKHG1, PLP2, PLPP5, PM20D2, PNPLA8, PNRC1, POGZ, POLD4, POLM, POLR1H, POLR2K, POLR3GL, PPDPF, PPHLN1, PPIA, PPM1K, PPP1R15A, PPP1R2, PPP2CA, PPP6R2, PQBP1, PRDM15, PRDX1, PRDX6, PRKAG1, PRNP, PRPF8, PRPSAP2, PRR4, PSENEN, PSMB9, PSME2, PTGES3, PTMA, PTPN1, PTPN18, PTPN7, QRSL1, R3HDM4, RAB29, RAB5B, RABAC1, RANGRF, RASGRP3, RASL11A, RASSF6, RBBP7, RBM17, RBM3, RBM4, RBM4B, RBX1, RCN2, RCSD1, RER1, RFX5, RGS1, RGS2, RHEX, RMC1, RNASEK, RNF113A, RNF144B, RNF145, RNF213, RPA3, RPAIN, RPL10, RPL13, RPL14, RPL18, RPL18A, RPL21, RPL26, RPL27A, RPL34, RPL35, RPL35A, RPL39L, RPL41, RPL8, RPLP0, RPS10, RPS12, RPS15, RPS16, RPS18, RPS21, RPS23, RPS26, RPS27, RPS27A, RPS28, RPS29, RPS3A, RPS4X, RPS4Y1, RPS7, RPS8, RPS9, RPSA2, RRP1B, RRP7A, RSBN1L, RSL24D1, RWDD1, S100A10, S100A11, SASH3, SAT1, SAT2, SBDS, SCAMP2, SCIMP, SCPEP1, SDCBP, SEC14L1, SEC31A, SEL1L3, SELENOK, SELENOW, SELL, SENP6, SEPHS2, SERPINB9, SFT2D1, SGK1, SH3BGRL, SH3BGRL3, SH3BP5, SH3TC1, SHFL, SHOC2, SIK1, SLC25A19, SLC25A5, SLC25A6, SLC2A3, SLC2A5, SLIRP, SMAP2, SMC6, SMCHD1, SMDT1, SMIM14, SMIM20, SMIM7, SMS, SMYD3, SNAP23, SNRNP25, SNRPA, SNRPN, SNX2, SOCS1, SOD1, SON, SPAG7, SPCS1, SPCS2, SPCS3, SPG21, SPIB, SPINT2, SQLE, SQOR, SRP14, SRP9, SRSF10, SS18L2, SSR2, STAG3, STARD7, STAT1, STK17A, STMN1, SWAP70, SYBU, SYNE1, SYNGR2, SYPL1, SYT17, SYTL1, TAF3, TAF4B, TAF7, TAF9, TAGLN2, TAOK3, TAP1, TBC1D10C, TBC1D5, TBPL1, TCF4, TCL1A, TCL1B, TCTN1, TENT5C, TES, THRAP3, TIMM17B, TKT, TM2D1, TM9SF2, TMA7, TMC6, TMC8, TMCO1, TMEM123, TMEM154, TMEM165, TMEM179B, TMEM243, TMEM256, TMEM258, TMEM59, TMEM9B, TMSB10, TMSB4X, TNFAIP8, TNFRSF13C, TOMM7, TPD52, TPI1, TPM3, TPP1, TRADD, TRAF3IP3, TRAF5, TRANK1, TRIB2, TRIM22, TRMT1, TSC22D3, TSHZ2, TSLIG1, TSPAN3, TSPYL2, TSTD1, TUBA1B, TUBA1C, TUBA4A, TUBB, TUBB4B, TUT4, TXLNG, TXN, TXNDC17, TXNIP, TYMP, UBA1, UBAC2, UBC, UBE2A, UBE2E3, UBE3A, UBXN4, UCHL1, UCP2, UNC119, UPF2, UQCRH, USP11, USP15, USP16, USP34, VAMP2, VAMP8, VAPA, VASP, VPREB3, VPS13C, WAS, WDR1, WDR74, WDR83OS, WIPF1, WNK1, WTAP, WWC3, YBEY, YBX1, YJU2B, YTHDC1, ZBED5, ZBTB20, ZCCHC7, ZFP36L1, ZMYM2, ZNF331, ZNF428, ZNF638, ZNF644, ZNF672, ZNF721, ZRANB2, ZSWIM7
Column: bcd-21-0075_supplementary_tables_suppst1-st12.xlsx-Table_S7-Unnamed_14
Caption: Click here for additional data file

Genes (343): ABHD5, ACTB, ACTG1, ACTR2, ACTR3, ADD3, AFF3, AIM2, ALDOA, ALOX5, ANK1, ANXA2, ANXA6, AP3S1, ARHGAP4, ARHGAP45, ARL11, ARL5A, ARPC1B, ARPC2, ARPC5, ATF5, ATP2A3, ATP6AP2, ATRX, B2M, BASP1, BCL2, BIK, BIRC3, BTG2, BTK, C12orf75, C1orf162, CALHM6, CAPG, CAPZA1, CASP4, CCDC50, CCDC85A, CCND3, CD19, CD1C, CD22, CD44, CD53, CD70, CD74, CD79B, CD83, CD99, CDCA7L, CDK2AP2, CFAP251, CHI3L2, CHL1, CIITA, CKS2, CLIC1, CNN2, CORO1B, COX7B, CPNE3, CPNE5, CR2, CRIP1, CSNK2B, CTSH, CXCR4, CXCR5, CYB561A3, CYBB, CYTIP, DAAM1, DBI, DCAF12, DDIT4, DDX5, DEF8, DMD, DNAJC15, DNAJC5B, DPEP2, DUSP1, EEF1B2, EEIG1, EIF1AY, EIF2S3, ELOVL5, EML6, ERAP2, ERP29, ESD, ETS1, FCER2, FCMR, FCRL1, FCRL3, FOXP1, GADD45B, GCA, GGA2, GMDS, GMFG, GPSM3, GPX1, GRHPR, GSTK1, GSTO1, GSTP1, H1-2, H2AJ, H2BC12, HLA-A, HLA-B, HLA-C, HLA-DMA, HLA-DMB, HLA-DOA, HLA-DOB, HLA-DPA1, HLA-DPB1, HLA-DQA1, HLA-DQA2, HLA-DQB1, HLA-DQB2, HLA-DRA, HLA-DRB1, HLA-DRB5, HLA-F, HMCES, HNRNPA3, HNRNPF, HNRNPK, HSP90AA1, HSP90AB1, HSP90B1, HSPA8, HSPB1, HSPD1, HSPE1, ID3, IDH2, IER2, IFI16, IFITM1, IFITM2, IGBP1, IGLL5, IL16, IL2RG, IL40, IMP4, INPP5F, IRAG2, IRF1, ISG20, ITGB1, ITPR2, JCHAIN, JUNB, JUP, KIAA0040, LAPTM5, LBH, LBR, LCK, LDHA, LGALS1, LHPP, LILRB1, LIMD2, LMO2, LMO4, LPP, LSM6, LTB, LYPD6B, LYPLAL1, MAPRE2, MARCHF1, MAST4, MAT2B, MBD4, MBNL2, MCL1, MCM5, MCTS1, METAP2, MMADHC, MME, MRPL51, MRPS21, MS4A1, MSL3, MSN, MT-ATP6, MT-ATP8, MT-CO1, MT-CO2, MT-CO3, MT-CYB, MT-ND1, MT-ND2, MT-ND3, MT-ND4, MT-ND4L, MT-ND5, MZB1, NDUFA1, NFKBIA, NONO, NOP10, NR3C1, OGT, P2RY10, P2RY8, PARVG, PDCD4, PDE4B, PDE4D, PFN1, PGK1, PIM2, PKM, PLP2, PLPP5, PM20D2, PMAIP1, PNRC1, PPIA, PQBP1, PRDX1, PRDX6, PRKACB, PRPSAP2, PSMB8, PSMB9, PSME2, PTPN18, PTPN7, PTPRC, QRSL1, RAP1B, RASGRP2, RASL11A, RASSF6, RBBP4, RBBP7, RBM3, RCSD1, RESF1, RGCC, RGS1, RGS2, RHOH, RNF113A, RNF144B, RPL23, RPL26, RPL27A, RPL31, RPL37, RPL37A, RPL39, RPL8, RPS27, RPS4X, RPS4Y1, RPS7, RUBCNL, S100A10, S100A11, SASH3, SAT1, SCIMP, SDCBP, SELL, SEPHS2, SEPTIN6, SERPINA9, SESN3, SGK1, SH3BGRL, SH3BP5, SIT1, SLC25A5, SLC25A6, SLC2A3, SLC2A5, SMAP2, SMIM14, SMS, SNX2, SOD1, SP100, SP110, SP140, SPIB, SQOR, SRGN, STAT1, STIM2, STK17A, STMN1, SUGCT, SWAP70, SYBU, SYT17, TAGAP, TAGLN2, TAP1, TBCC, TCL1A, TCL1B, TMSB4X, TPM3, TPP1, TSC22D3, TSPAN13, TSPO, TSPYL2, TTN, TUBA1B, TUBA4A, TUBB, TUBB4B, TXN, TXNIP, TYMP, UBA1, UBC, UBE2E2, UCHL1, UCP2, UQCRH, USP11, VAMP8, VIM, WAS, WDR74, ZEB2, ZFP36L2
Column: bcd-21-0075_supplementary_tables_suppst1-st12.xlsx-Table_S7-Unnamed_21
Caption: Click here for additional data file

Genes (68): ANP32A, ANXA6, ARID5B, ARL6IP1, BSG, BST2, BTG2, CCNL1, CCT4, CD28, CD4, CD5, CD53, CD6, CD82, CTLA4, CTSA, CTSB, CTSC, CTSD, CYCS, DNAJB1, DNPH1, DUSP1, DYNLRB1, FKBP8, FOS, GDI2, GZMM, HLA-DPA1, HNRNPM, HNRNPR, HSPA5, IER2, JUN, LY6E, MDH2, MRPL54, PBXIP1, PPP1R15A, PPP1R18, PPP2R1A, PSAP, PSMA5, PSMA6, PSMB3, PSMB6, PSMD8, RAB7A, RBM8A, RGS1, RHOH, RNF19A, SF3B1, SH3BGRL, SIRPG, TAP1, TENT5C, TIGIT, TMEM50A, TNFAIP3, TNFRSF4, TRA2B, TUBA1B, TUBB, XRCC6, YPEL5, ZNF331
Column: bcd-21-0075_supplementary_tables_suppst1-st12.xlsx-Table_S10-Supplementary_Table_S10_DEGs_for_CD4_T-cells_by_MHCII_status
Caption: Click here for additional data file

Genes (51): ANXA5, ANXA6, ATP5F1C, ATP5PB, BST2, CCT4, CD82, CHI3L2, CLEC2B, COX5A, CTSD, CYCS, CYTIP, DNAJA1, DUSP1, FABP5, FOS, HERPUD1, HLA-DMA, HLA-DQA1, HLA-DRA, HSPA5, LAG3, LAMTOR5, MAPK1IP1L, MDH2, NR4A2, POMP, PRDX6, PRF1, PSMA5, PSMA6, PSMB3, PSMB6, PSMD8, RGS1, RPN2, RTRAF, SCAMP2, SELENOK, SF3B6, SH3BGRL, SIRPG, TAP1, TAX1BP1, TIGIT, TUBA1B, UBE2L6, XRCC6, YPEL5, YWHAQ
Column: bcd-21-0075_supplementary_tables_suppst1-st12.xlsx-Table_S11-Supplementary_Table_S11_DEGs_for_CD8_T-cells_by_MHCII_status
Caption: Click here for additional data file

Genes (13): CD276, CD70, CTLA4, ENTPD1, HAVCR2, ICOS, LAG3, PDCD1, TIGIT, TNFRSF18, TNFRSF4, TNFRSF9, VSIR
Column: bcd-21-0075_supplementary_tables_suppst1-st12.xlsx-Table_S12-Supplementary_Table_S12_Significance_levels_of_genes_shown_in_Figure_4_panel_K
Caption: Click here for additional data file

Genes (15): CD276, CD4, CD70, CD8A, CTLA4, ENTPD1, HAVCR2, ICOS, LAG3, PDCD1, TIGIT, TNFRSF18, TNFRSF4, TNFRSF9, VSIR
Column: bcd-21-0075_supplementary_tables_suppst1-st12.xlsx-Table_S12-Unnamed_1
Caption: Click here for additional data file

Paper: PMC9894575
